Paper: PMC12117558
Source: Rummagene, which extracts columns of genes from supplementary tables. Genes are given as human symbols even where the study used another organism, and not in the table's order.

Column: ic5c01186_si_001.pdf-0-S3
Genes (15): RPS13 RPS15 RPS16 RPS17 RPS18 RPS19 RPS20 RPS21 RPS23 RPS24 RPS25 RPS26 RPS27 RPS28 RPS5
